Paper: PMC5693488
Gene lists read by software from the paper's tables and supplementary files (Rummagene). Names were converted to human gene symbols, whatever the organism studied; row order is not kept.

Column: 12890_2017_485_MOESM1_ESM.csv--Gene_ID
Genes (186): ABCF2 ABL2 ADAMDEC1 ADD3 ADNP2 ALDH6A1 ANO4 ANO5 ARRDC4 ATXN7 BAAT BATF2 BCL2L14 BMAL1 BTN3A1 CALB2 CBLN4 CBR3 CCDC198 CCDC32 CCL24 CCL25 CCND1 CD274 CDK2AP1 CEACAM1 CERS3 CHRDL2 CHRNA2 CLEC4F CLVS1 CRABP2 CSRNP1 CTH CTNNB1 CXCL11 CXCL2 CXCL5 CXCR6 CYP1A1 CYP1A2 DDIT4L DDTL DEFA4 DGKI DISP2 DUOX2 DUOXA2 DUSP5 EDN3 EGR1 EGR4 EIF1 EIF4E3 ENOSF1 ERRFI1 EXTL3 FAM13C FBXO39 FMO3 FSD1 FTO GABBR2 GABRG1 GBP5 GFAP GLP1R GNAZ GPR27 GPR85 GREM1 GSDMB GTF2H2 GYS1 HABP2 HAS3 HDAC9 HSD17B13 IFI27L1 IL12RB2 IL18RAP IL23R ILDR2 ISG20 ITGB5 ITPKC KASH5 KCNN3 KIF12 KLF15 KLHDC3 KLHDC7B KLK1 KRT86 LARP4B LDLR LMBR1 LRRC31 LTBR MARCHF3 MCCC1 MGARP MPO MSRA MTUS2 MYO3B MYOM3 NELL1 NIPA1 NLRP2 NPEPPS NTS NUPR1 ODAM OLFM4 PCDHB2 PDE6A PDE7B PDLIM5 PLA2G12B PLAAT5 PLEKHA4 PLEKHG4B POU2F3 PPIC PPM1K PPP1R1A PRMT8 PTER PYGO1 RABEPK RASD1 RCOR1 RUNDC3B SCD5 SCGB1D2 SELE SETDB1 SIK1 SIRAL2 SLC10A2 SLC10A4 SLC44A5 SLC4A3 SLC6A1 SLC6A13 SLC6A20 SLC7A11 SLC7A5 SMC6 SNRNP40 SPON2 SREBF1 STAT1 SULF1 SYT10 SYT8 TAP1 TDRD12 TDRD9 TGM1 TLL1 TMEM59L TNNI2 TRAFD1 TSPAN11 TSPAN33 TTLL11 TUBB2B TUFT1 TWSG1 UBTF VIPR2 VNN1 WNT2B XCL2 ZC3H12C ZFP36 ZIK1 ZMAT3 ZNF211 ZNF30 ZNF410 ZNF454 ZNF543 ZNF671
